Paper: PMC12133561
Source: Rummagene, which extracts columns of genes from supplementary tables. Genes are given as human symbols even where the study used another organism, and not in the table's order.

Column: 41375_2025_2625_MOESM1_ESM.pdf-21-TP53_at_Relapse
Genes (30): KAT6A PTPN11 SF3B1 WT1 CSF3R IDH1 NPM1 DNMT3A U2AF1 RUNX1 ZRSR2 BCORL1 CEBPA SETBP1 EZH2 CBL NF1 BCOR FLT3 RAD21 GATA2 SRSF2 ASXL1 STAG2 LIG4 ERCC6L2 PHF6 TET2 MYB NRAS

Column: 41375_2025_2625_MOESM1_ESM.pdf-22-Unnamed_9
Genes (9): TET2 CEBPA GATA2 DNMT3A NF1 ASXL1 IDH1 SRSF2 FLT3

Column: 41375_2025_2625_MOESM2_ESM.xlsx-Sheet1-Supplementary_Table_1_List_of_genes_sequenced_in_this_targeted_sequencing
Genes (441): SETX MAP2K1 PRMT1 MYD88 GFI1 WT1 CAVIN2 BAP1 BAALC RB1 MGA MTOR ERG HLA-A ATF7IP NTRK2 TNRC18 U2AF1 PRF1 KMT2A HOXC9 SNX13 FANCG FLT3 HDAC8 GIGYF2 SYK NCOR1 GNB1 JAK3 CSF2RB GRIK2 GATA1 MNAT1 BRCA1 NTRK3 SAMD9 PIK3CG DHX30 GNA11 ETS2 RPL4 GFI1B CHD4 KMT5B ELANE DOCK4 GNE SLC25A38 U2AF2 GNL2 DIS3 THEMIS SRSF7 CDKN2B KDR JAK1 CSF2RA CSNK1A1 CUX1 SRP54 WAPL GSE1 BRIP1 STAG2 ASH1L NF1 ZEB2 ADHFE1 GSKIP SETD1A DDX41 RPS7 MRE11 ZRSR2 SETD2 EP300 ATRX PRR14L UBA1 ZNF318 APC DOT1L UBR4 NIPBL NHP2 PIGT STAG1 CTC1 BCORL1 UROC1 CCDC7 STAT3 PUF60 EXOC3L1 RTEL1 MYB BLM JARID2 SVEP1 LIG4 SBF2 AKT2 DNM2 MED12 LCE3C PARN STK11 MYC RIT1 GNB2 BRCA2 GATA2 SF1 ZFP36L2 FANCI DYNC2H1 ELF1 HLA-C PIGA RPL11 ZNF687 FANCB SETBP1 CDKN2A RPS24 RAD51 PDE4DIP DCAF7 NUP214 IKZF1 MYH11 PUS1 CCND2 ECT2L ERBB3 NCOR2 WRAP53 PDGFRB FANCA UBE2A KRAS G6PC3 GIGYF1 NPM1 ROBO1 EGFR TP53 DICER1 PXDNL S100A9 TRNT1 AMIGO3 NTRK1 TYW5 DDR2 CSF3R KMT2C IDH3B HCN1 NOLC1 ESCO2 CDC25C ACIN1 PTPN1 RAF1 KDM6A SOS1 GJB3 CALR ROBO2 KMT2D IFNA7 PHIP TERF1 C1QTNF3 YARS2 SF3A1 MN1 HNRNPK ELF4 MAD2L2 DCC TSC2 NCAPD2 ARID1A RPL26 SLC24A1 ETV6 PIM1 SAMD9L SRP72 BCL2L1 AKT1 RAD21L1 SMARCD3 RAD51C NRAS CSF1R AR ARID2 CHD9 TAF6 PTPRD KMT2E SLC19A2 NF2 PTCH1 SMARCA4 RPS26 ADH5 CEBPA ATR DNAJC21 CDH23 IDH3A KDM5A H3C7 SLX4 ERBB2 JAK2 SF3B1 RPS28 TERT ZFPM1 TSC1 RUNX1T1 ATG2B NOP10 GLRX5 HLA-B ERCC4 GNAS IKZF3 KANSL1 RPS19 POSTN DST NOL3 RPS27 FGFR3 NOTCH2 GPR171 NEURL1 RRAS MLLT10 EFL1 PDS5B MZF1 MDM2 PAK1 PYGO2 IRF2 MET GNL3L PTEN PIM2 KIF2B NOTCH1 YLPM1 POM121L12 UBTF SDHA PPM1D PHF6 BRAF HCFC1 NFIA RPL15 NDUFB11 PCDHA1 H3C10 CCND3 XRCC2 ACSM2A TPP1 RPL27 ERF ADA2 CLCN6 NBEAL2 RPL31 ASXL2 BCOR RFWD3 CDK4 MAP4K2 LTN1 MTA2 ALDH1B1 HCFC2 CHD8 ZBTB7A VHL ALK TERF2 GNAQ ZBTB33 CCL16 RAD21 TSR2 BCL11B FANCM RPS10 ERCC6L2 PTPN11 HSPA9 PALB2 FANCC ADAMTS17 SMC1A FGFR4 EED SMO BCAS1 ZNF77 RPS29 S100A8 MBD4 CBFA2T3 FANCF PRKDC ARID1B SRSF2 TET2 MBNL1 EPOR NFE2 ETS1 IGF1R NRIP1 RPL5 PLXNA4 TFIP11 CENPA MPL ANKRD26 CCND1 EZH2 NOTCH4 PLCG1 ASXL1 IGHMBP2 SPI1 SBDS BCL2 CBL FGFR2 DKC1 RPS17 ERBB4 PIK3C2A PIK3C2B USP9X ITGB1 IDH1 ATM PRPF8 VEGFA FARSA FBXW7 TINF2 TLR2 ATAD5 PDGFRA IRF1 RPS15A MYSM1 RRAS2 CHEK2 TP53BP1 HAX1 ARHGEF10 ROS1 PIEZO1 NUP98 NFIX SUZ12 HRAS CHD3 DNAAF10 CDK6 CREBBP CDH1 MED1 ETNK1 TCF4 IKZF2 LUC7L2 UBE2T FANCL SAMHD1 IRX1 ALAS2 BCL11A SMC3 STAT5B AKT3 SH2B3 NSD1 ABL1 NXF1 SIDT2 BOD1L1 CTCF ABCB7 MECOM E2F6 RET RPL22 DNMT3A DHX15 CBLB SETD1B KAT6A LIN28A HUNK LPA KIT FANCD2 DCLRE1C BRCC3 AURKA RBBP6 FANCE CMYA5 KLC2 KLF1 HLTF STAG3 IDH2 RPL35A SRCAP FGFR1 DAZAP1 PIK3CA CDAN1 PICALM CSNK2B CDKN1B CBFB

Column: 41375_2025_2625_MOESM2_ESM.xlsx-Sheet5-Unnamed_2
Genes (69): ETNK1 MPL FBXW7 JAK3 LIG4 DNMT3A EZH2 STAT5B PHF6 NFE2 BRCA1 MYC CCND2 ATRX FLT3 SMC3 RUNX1 WT1 IDH2 CSF3R STAG2 CHEK2 IKZF1 ASXL1 CEBPA TP53 USP9X SETBP1 SF3B1 KRAS KAT6A BRCA2 NF1 SETD2 BCORL1 RIT1 TET2 RAD21 NSD1 NRAS TERT KDM6A PTPN11 U2AF1 MYB NPM1 BRAF ASXL2 KIT SRSF2 ZRSR2 JAK2 GATA2 SH2B3 U2AF2 BCOR SMC1A SAMD9 DDX41 ETV6 PPM1D RAD51 IDH1 CBL ERCC6L2 GATA1 NUP214 PDS5B CUX1
